Paper: PMC3696507
Gene lists read by software from the paper's tables and supplementary files (Rummagene). Names were converted to human gene symbols, whatever the organism studied; row order is not kept.

Column: v1.xml-Table_2-Unnamed_5
Genes (7): STK39 MAPT LRRK2 BST1 GAK SNCA SYT11
